Source: Rummagene, which extracts columns of genes from supplementary tables. Genes are given as human symbols even where the study used another organism, and not in the table's order.

Genes (20): ALMS1, POMT1, NFIX, DICER1, STAU1, GLA, ADARB1, NF1, COL4A5, PMM2, ACE, MPO, SOX10, HPRT1, PIGL, SPG11, LPL, CHD7, APOB, TRIM37
Column: 10577_2018_Article_9573.nxml--Gene_name
Caption: primate genomes, Alu elements can disrupt gene expression and function through many pathways (Fig. **1**)  Genes associated with neurological and neurodegenerative disorders wherein deleterious Alu activity has been documented experimentally or is hypothesized to disrupt gene functionABCD1ACAT1 (T2)ACEADAR2ALDH7A1ALMS1APOBATP5JATP7AATP7BC9orf72CHD7CLN3COL4A5DICER1aFXNGKGLAHPRTHMBSLPLMFN2 (CMT2a)MPONDUFS2NF1NFIXOPA1PARK2PARK7 (DJ-1)PDHA1PIGLPMM2POMT1PSEN1PXMP2 (PMP22)RP2 (NUDT19)SLC6A4SLC25ACSLC30A6SMN1SOD2SOX10SPASTSPG7SPG11STAU1TDP-43TOMM40TRIM37

Genes (134): OPA3, POR, PNPT1, ALDH6A1, PRODH, TSFM, GSR, MCCC1, TOMM40, CYCS, RHOT1, L2HGDH, ABAT, AUH, COQ8A, SDHAF2, DHTKD1, MTO1, PUS1, DCN, NDUFS1, COX15, MSRA, SPTLC2, DNM1L, OAT, ACACB, HSDL2, COX7A2, NDUFB1, MCU, SDHD, ALDH7A1, ACSL6, DNAJC11, DAB1, FDPS, NDUFV2, SLC25A12, CLIC4, TXNRD1, DGLUCY, XPNPEP3, OGDH, COQ5, PCCB, NDUFAF6, ATP5MC2, HK1, PCCA, ACO2, OSBPL1A, NDUFA11, PYCR2, GLS2, COXFA4, IMMP2L, SOD2, IDE, NDUFB7, KIF1B, AK3, SLC25A42, MPST, PI4KA, VDAC2, SLC30A6, COASY, NUBPL, NDUFV3, MECR, PANK2, COX7B, ATR, ATP5F1A, COA1, FARS2, SARDH, DPM1, AKAP10, SHMT1, TRAP1, SPG7, FBH1, PARL, AK4, MICU1, PRORP, GOT2, PAM16, PDLIM5, MADD, MRPL10, CASP2, TKT, BAX, RARS2, GLUD1, ACACA, HADHB, LYRM4, MTHFD1L, UQCRH, NDUFV1, ADSL, SND1, CLYBL, NFU1, ACYP2, NLK, FHIT, ACOX1, GBF1, CPT1A, DFFB, HSD17B4, PACRG, AFG1L, PDSS2, DNA2, LYRM7, SLC25A16, ACSM3, GLDC, COQ2, ATAD3B, PAICS, HADHA, GPI, PDHA1, ATXN2, ACAD10, SCP2, BCL2
Column: 10577_2018_9573_MOESM1_ESM.xlsx-Table_S2-Unnamed_1
Caption: insights into these questions, we searched the REDIportal A-to-I editing database (Picardi et al. 20**1**)  (XLSX 31 kb)

Paper: PMC5857278
